Paper: PMC2628755
Source: Rummagene, which extracts columns of genes from supplementary tables. Genes are given as human symbols even where the study used another organism, and not in the table's order.

Column: v1.xml-Table_1-DC_status
Genes (7): CCR2, CCR4, CCR5, CCR6, CCR8, CCR9, CXCR3
